Paper: PMC8232851
Source: Rummagene, which extracts columns of genes from supplementary tables. Genes are given as human symbols even where the study used another organism, and not in the table's order.

Column: ott-14-3821.nxml--Source_Gene
Caption: 419 downregulated circRNAs. Figure 1C shows the heat-map of all differentially expressed circRNAs, while **Table 4**  Top 20 Up-Regulated and Down-Regulated Expressed circRNAsSLC34A2GABRB2DHRS3METPDE5ASHROOM4PTCHD4PSD3MCTP2AKAP13SPECC1SIPA1L2PTPRMFCHO2NRIP1ZNF608SLC26A7PKHD1L1KMT2CDGKIIPCEF1LIFREPHA3STXBP5LPLA2R1ASXL3ANKS1BMPPED2AKR1E2ZMYND11RYR2
Genes (31): AKAP13, AKR1E2, ANKS1B, ASXL3, DGKI, DHRS3, EPHA3, FCHO2, GABRB2, IPCEF1, KMT2C, LIFR, MCTP2, MET, MPPED2, NRIP1, PDE5A, PKHD1L1, PLA2R1, PSD3, PTCHD4, PTPRM, RYR2, SHROOM4, SIPA1L2, SLC26A7, SLC34A2, SPECC1, STXBP5L, ZMYND11, ZNF608
